Source: Rummagene, which extracts columns of genes from supplementary tables. Genes are given as human symbols even where the study used another organism, and not in the table's order.

Genes (30): AARS1, ACD, ASAH1, B4GALT2, CAD, CCDC50, CLCN6, CTU2, DIS3, EPB41L2, HES6, HHEX, HSPG2, LAMTOR4, MASTL, METTL21A, MVD, MYO1C, PAH, PIEZO1, PKD1, PLXNB1, POLE, PPP4R3B, PRMT7, PTPRF, SH3RF2, TNRC18, VIRMA, WASHC1
Column: 12859_2024_5704_MOESM1_ESM.docx-0-Gene

Genes (26): AHNAK, ANKRD52, CCDC34, CCDC9B, COP1, CSGALNACT1, DHRS7, EFHD2, EHMT1, EIF4B, FADS1, FAM120A, FBLN5, FGFR4, IGHMBP2, KIRREL1, LRRC61, LTO1, PACSIN3, PDIA3, PRMT3, RCN1, RPAP1, THUMPD3, TNFRSF10D, USP42
Column: 12859_2024_5704_MOESM1_ESM.docx-1-Gene

Paper: PMC11264973
